Paper: PMC11638199
Gene lists read by software from the paper's tables and supplementary files (Rummagene). Names were converted to human gene symbols, whatever the organism studied; row order is not kept.

Column: Table1.docx-0-Gene
Genes (10): ANO5 CAPN3 DYSF FKRP GAA SGCA SGCB SGCD SGCG TCAP
